Paper: PMC11807332
Source: Rummagene, which extracts columns of genes from supplementary tables. Genes are given as human symbols even where the study used another organism, and not in the table's order.

Column: 13024_2025_Article_805.nxml-Table_1-Factor
Genes (8): KLF7 SOX11 CEBPD ATF3 JUN SRF STAT3 SMAD1
